Paper: PMC13513502
Source: Rummagene, which extracts columns of genes from supplementary tables. Genes are given as human symbols even where the study used another organism, and not in the table's order.

Column: v1.xml-Table_1-SNP
Genes (8): NFX1, FCGR2C, FCGR2B, BAG1, FCGR2A, NOL6, FCRLB, MCMBP
